Paper: PMC11490169
Gene lists read by software from the paper's tables and supplementary files (Rummagene). Names were converted to human gene symbols, whatever the organism studied; row order is not kept.

Column: 12884_2024_Article_6878.nxml-Table_1-Couple
Genes (79): ABCA4, ABCC6, ALMS1, AMHR2, APTX, ASL, ASPM, ATP7B, BRIP1, BTD, C1QTNF5, C7, CCNO, CD36, CD3E, CEP135, CEP83, CFTR, COL11A2, CRYBB1, CSF3R, CYP21A2, DMGDH, DNMT1, ENTPD1, EYS, F11, FCN3, FOLR1, G6PD, GALNS, GLDN, GTPBP3, HBA2, HBB, HBD, HEXB, HOXA1, HYDIN, ITGB4, IVD, L2HGDH, LAMA2, LARGE1, LDLRAP1, LRTOMT, LTBP4, MANBA, MEFV, MPI, MYH7, NBAS, NDUFV1, NEB, OCA2, OTOA, OTOG, PDE6B, PIGA, PKLR, PNKP, POMT1, POP1, PRDM5, RARS1, RP1L1, SCN2A, SERPINB8, SLC26A4, SMN1, SNIP1, SPG11, TBC1D24, TGM5, TK2, TSHR, TYR, USH2A, VWF

Column: 12884_2024_6878_MOESM2_ESM.xlsx-Table_S1-Table_S1_Genes_included_in_the_NGS-based_ES_screening_panel
Genes (2359): AAAS, AARS1, AARS2, AASS, ABAT, ABCA1, ABCA12, ABCA3, ABCA4, ABCB11, ABCB4, ABCB7, ABCC2, ABCC6, ABCC8, ABCD1, ABCD4, ABCG5, ABCG8, ABHD12, ABHD5, ACAD8, ACAD9, ACADM, ACADS, ACADSB, ACADVL, ACAT1, ACE, ACO2, ACOX1, ACOX2, ACP4, ACP5, ACSF3, ACSL4, ACTA1, ACY1, ADA, ADA2, ADAM9, ADAMTS10, ADAMTS13, ADAMTS17, ADAMTS18, ADAMTS2, ADAMTSL2, ADAMTSL4, ADAR, ADAT3, ADD3, ADGRG1, ADGRG2, ADGRG6, ADGRV1, ADK, ADPRS, ADSL, ADSS1, AEBP1, AFF2, AFG2A, AFG3L2, AFP, AGA, AGBL5, AGK, AGL, AGPAT2, AGPS, AGRN, AGT, AGTR1, AGXT, AHCY, AHI1, AICDA, AIFM1, AIMP1, AIMP2, AIPL1, AIRE, AK1, AK2, AK7, AKR1C2, AKR1D1, ALAD, ALAS2, ALB, ALDH18A1, ALDH1A3, ALDH3A2, ALDH4A1, ALDH5A1, ALDH6A1, ALDH7A1, ALDOA, ALDOB, ALG1, ALG11, ALG12, ALG13, ALG14, ALG2, ALG3, ALG6, ALG8, ALG9, ALMS1, ALOX12B, ALOXE3, ALPK3, ALPL, ALS2, ALX1, ALX3, ALX4, AMACR, AMBN, AMELX, AMER1, AMH, AMHR2, AMMECR1, AMN, AMPD1, AMPD2, AMT, ANGPTL3, ANKS6, ANO10, ANO5, ANO6, ANOS1, ANTXR1, ANTXR2, AP1S1, AP1S2, AP3B1, AP3B2, AP3D1, AP4B1, AP4E1, AP4M1, AP4S1, AP5Z1, APOC2, APOE, APRT, APTX, AQP2, AR, ARFGEF2, ARG1, ARHGDIA, ARHGEF18, ARHGEF9, ARL13B, ARL2BP, ARL6, ARMC2, ARMC9, ARPC1B, ARR3, ARSA, ARSB, ARSL, ARV1, ARX, ASAH1, ASL, ASNS, ASPA, ASPH, ASPM, ASS1, ATAD1, ATCAY, ATF6, ATIC, ATM, ATOH7, ATP11C, ATP13A2, ATP2A1, ATP2B3, ATP5F1E, ATP6AP1, ATP6AP2, ATP6V0A2, ATP6V0A4, ATP6V1A, ATP6V1B1, ATP6V1E1, ATP7A, ATP7B, ATP8A2, ATP8B1, ATR, ATRX, AUH, AURKC, AVIL, AVPR2, B2M, B3GALNT2, B3GALT6, B3GAT3, B3GLCT, B4GALNT1, B4GALT1, B4GALT7, B4GAT1, B9D1, B9D2, BAAT, BANF1, BBS1, BBS10, BBS12, BBS2, BBS4, BBS5, BBS7, BBS9, BCAP31, BCAT2, BCHE, BCKDHA, BCKDHB, BCKDK, BCL10, BCOR, BCS1L, BEST1, BFSP1, BGN, BHLHA9, BIN1, BLM, BLNK, BLOC1S3, BLOC1S6, BLTP1, BLVRA, BMP1, BMP15, BMPER, BMPR1B, BOLA3, BPGM, BPNT2, BRAT1, BRDT, BRF1, BRIP1, BRWD3, BSCL2, BSND, BTD, BTK, BUB1B, C1QA, C1QB, C1QBP, C1QC, C1S, C2, C2CD3, C3, C4A, C5, C6, C7, C8A, C8B, C9, CA12, CA2, CA5A, CA8, CABP2, CABP4, CACNA1D, CACNA1F, CACNA2D4, CAD, CALCRL, CANT1, CAPN1, CAPN3, CARD11, CARD9, CARS2, CASK, CASP14, CASQ2, CASR, CAST, CAT, CATSPER1, CAVIN1, CBLIF, CBS, CC2D1A, CC2D2A, CCBE1, CCDC174, CCDC22, CCDC39, CCDC40, CCDC8, CCDC88C, CCN6, CCNO, CCNQ, CCT5, CD19, CD247, CD27, CD2AP, CD320, CD36, CD3D, CD3E, CD3G, CD40, CD40LG, CD55, CD59, CD79A, CD79B, CD81, CD8A, CDAN1, CDC14A, CDC45, CDCA7, CDH11, CDH23, CDH3, CDHR1, CDIN1, CDK10, CDK5RAP2, CDKL5, CDSN, CDT1, CEBPE, CENPF, CEP104, CEP112, CEP120, CEP135, CEP152, CEP164, CEP19, CEP290, CEP41, CEP55, CEP57, CEP78, CEP83, CERKL, CERS3, CFAP251, CFAP298, CFAP410, CFAP418, CFAP43, CFAP44, CFAP53, CFAP58, CFAP65, CFAP69, CFAP70, CFD, CFH, CFI, CFL2, CFP, CFTR, CHAT, CHKB, CHM, CHMP1A, CHRDL1, CHRNA1, CHRNB1, CHRND, CHRNE, CHRNG, CHST14, CHST3, CHST6, CHSY1, CHUK, CIB2, CIITA, CILK1, CISD2, CIT, CKAP2L, CLCF1, CLCN1, CLCN2, CLCN4, CLCN5, CLCN7, CLCNKA, CLCNKB, CLDN1, CLDN10, CLDN14, CLDN16, CLDN19, CLEC7A, CLMP, CLN3, CLN5, CLN6, CLN8, CLP1, CLPB, CLPP, CLRN1, CNGA1, CNGA3, CNGB1, CNGB3, CNKSR2, CNNM2, CNNM4, CNPY3, CNTNAP1, CNTNAP2, COA3, COA5, COA6, COA8, COASY, COG1, COG4, COG5, COG6, COG7, COG8, COL11A1, COL11A2, COL13A1, COL17A1, COL18A1, COL1A2, COL25A1, COL27A1, COL4A3, COL4A4, COL4A5, COL4A6, COL6A1, COL6A2, COL6A3, COL7A1, COL9A1, COL9A2, COLEC10, COLEC11, COLQ, COQ2, COQ4, COQ6, COQ8A, COQ8B, COQ9, CORO1A, COX10, COX14, COX15, COX20, COX4I1, COX4I2, COX5A, COX6A1, COX6A2, COX6B1, COX7B, COX8A, COXFA4, CP, CPA6, CPAMD8, CPAP, CPLANE1, CPLX1, CPN1, CPS1, CPT1A, CPT2, CR2, CRADD, CRB1, CRB2, CRBN, CRIPT, CRLF1, CRPPA, CRTAP, CRYAA, CRYAB, CRYBB1, CRYBB3, CSF2RA, CSF2RB, CSF3R, CSPP1, CSTA, CSTB, CTC1, CTDP1, CTH, CTNS, CTPS1, CTSA, CTSC, CTSD, CTSF, CTSK, CUBN, CUL4B, CUL7, CWC27, CWF19L1, CYB5A, CYB5R3, CYBA, CYBB, CYBC1, CYC1, CYP11A1, CYP11B1, CYP11B2, CYP17A1, CYP19A1, CYP1B1, CYP21A2, CYP24A1, CYP26B1, CYP26C1, CYP27A1, CYP27B1, CYP2R1, CYP2U1, CYP4F22, CYP4V2, CYP7B1, D2HGDH, DAG1, DARS1, DARS2, DBH, DBT, DCAF17, DCC, DCDC2, DCHS1, DCLRE1C, DCPS, DCX, DDB2, DDC, DDHD1, DDHD2, DDR2, DDRGK1, DDX11, DDX3X, DDX59, DENND5A, DES, DGAT1, DGKE, DGUOK, DHCR24, DHCR7, DHDDS, DHFR, DHH, DHODH, DHPS, DHTKD1, DIAPH1, DIS3L2, DKC1, DLAT, DLD, DLG3, DLL3, DMD, DMGDH, DMP1, DMXL2, DNAAF1, DNAAF11, DNAAF19, DNAAF2, DNAAF3, DNAAF4, DNAAF5, DNAAF6, DNAH1, DNAH11, DNAH17, DNAH2, DNAH5, DNAH8, DNAH9, DNAI1, DNAI2, DNAJB13, DNAJB2, DNAJC12, DNAJC19, DNAJC21, DNAJC6, DNAL1, DNASE1L3, DNM1L, DNM2, DNMT3B, DOCK2, DOCK6, DOCK7, DOCK8, DOK7, DOLK, DONSON, DPAGT1, DPH1, DPM1, DPM2, DPM3, DPY19L2, DPYD, DPYS, DRAM2, DRC1, DRC2, DRC4, DSE, DSG1, DSG4, DSP, DST, DSTYK, DTNBP1, DUOX2, DUOXA2, DYM, DYNC2H1, DYNC2I1, DYNC2I2, DYNC2LI1, DYNLT2B, DYSF, DZIP1, DZIP1L, EARS2, EBP, ECEL1, ECHS1, ECM1, EDA, EDAR, EDARADD, EDN1, EDN3, EDNRB, EFEMP2, EFL1, EFNB1, EGF, EGFR, EGR2, EIF2AK3, EIF2AK4, EIF2B1, EIF2B2, EIF2B3, EIF2B4, EIF2B5, EIF2S3, EIF4A3, ELAC2, ELMO2, ELOVL4, ELP1, ELP2, EMC1, EMD, EMG1, EML1, EMP2, ENAM, ENO3, ENPP1, ENTPD1, EOGT, EPB41, EPB42, EPCAM, EPG5, EPM2A, EPRS1, EPS8L2, ERAL1, ERBB3, ERCC1, ERCC2, ERCC3, ERCC4, ERCC5, ERCC6, ERCC6L2, ERCC8, ERLIN1, ERLIN2, ESCO2, ESPN, ESR1, ESRRB, ETFA, ETFB, ETFDH, ETHE1, EVC, EVC2, EXOSC2, EXOSC3, EXOSC8, EXOSC9, EXPH5, EXTL3, EYS, F10, F11, F13A1, F13B, F2, F5, F7, F8, F9, FA2H, FADD, FAH, FAM149B1, FAM161A, FAM20A, FAM20C, FAN1, FANCA, FANCB, FANCC, FANCD2, FANCE, FANCF, FANCG, FANCI, FANCL, FANCM, FAR1, FARS2, FASTKD2, FAT4, FBLN5, FBP1, FBXL4, FBXO7, FCGR3A, FCN3, FDXR, FECH, FERMT1, FERMT3, FEZF1, FGA, FGB, FGD1, FGD4, FGF16, FGF23, FGF3, FGF5, FGG, FH, FHL1, FIBP, FIG4, FKBP10, FKBP14, FKRP, FKTN, FLAD1, FLG, FLI1, FLNA, FLNB, FLVCR1, FLVCR2, FMN2, FMO3, FMR1, FOLR1, FOXE1, FOXE3, FOXI1, FOXN1, FOXO1, FOXP3, FOXRED1, FRAS1, FREM1, FREM2, FRMD7, FRMPD4, FRRS1L, FSHB, FSHR, FSIP2, FTCD, FTL, FTO, FTSJ1, FUCA1, FUT8, FXN, FYB1, FYCO1, FZD6, G6PC1, G6PC3, G6PD, GAA, GALC, GALE, GALK1, GALM, GALNS, GALNT3, GALT, GAMT, GAN, GATA1, GATC, GATM, GBA1, GBA2, GBE1, GCDH, GCH1, GCK, GCLC, GCM2, GCNT2, GCSH, GDAP1, GDF1, GDF5, GDF6, GDI1, GEMIN4, GFER, GFM1, GFM2, GFPT1, GGCX, GGT1, GH1, GHR, GHRHR, GHSR, GINS1, GIPC3, GJA1, GJB1, GJB2, GJB3, GJB6, GJC2, GK, GLA, GLB1, GLDC, GLDN, GLE1, GLIS2, GLIS3, GLRA1, GLRB, GLRX5, GLUL, GLYCTK, GM2A, GMPPA, GMPPB, GNAT1, GNAT2, GNB3, GNB5, GNE, GNMT, GNPAT, GNPTAB, GNPTG, GNRHR, GNS, GORAB, GOSR2, GOT2, GP1BA, GP1BB, GP6, GP9, GPAA1, GPC3, GPC6, GPD1, GPHN, GPI, GPIHBP1, GPR143, GPR179, GPR68, GPSM2, GPT2, GPX1, GPX4, GREM1, GRHL2, GRHPR, GRIA3, GRID2, GRIK2, GRIN1, GRIP1, GRK1, GRM1, GRM6, GRN, GRXCR1, GSC, GSS, GTF2E2, GTF2H5, GTPBP2, GTPBP3, GUCY1A1, GUCY2C, GUCY2D, GUF1, GUSB, GYG1, GYS1, GYS2, GZF1, H6PD, HAAO, HACE1, HADH, HADHA, HADHB, HAL, HAMP, HARS1, HAX1, HBA1, HBA2, HBB, HCCS, HCFC1, HDAC8, HELLS, HEPACAM, HERC1, HERC2, HES7, HESX1, HEXA, HEXB, HFE, HFM1, HGD, HGF, HGSNAT, HIBCH, HIKESHI, HINT1, HJV, HK1, HLCS, HMGCL, HMGCS2, HMOX1, HMX1, HNMT, HNRNPH2, HOGA1, HOXA1, HOXB1, HOXC13, HPCA, HPD, HPDL, HPGD, HPRT1, HPS1, HPS3, HPS4, HPS5, HPS6, HPSE2, HR, HSD11B2, HSD17B10, HSD17B3, HSD17B4, HSD3B2, HSD3B7, HSPA9, HSPD1, HSPG2, HTRA1, HTRA2, HTT, HUWE1, HYAL1, HYCC1, HYDIN, HYLS1, HYOU1, IARS1, IBA57, ICOS, IDH3B, IDS, IDUA, IER3IP1, IFNGR1, IFNGR2, IFT122, IFT140, IFT172, IFT43, IFT52, IFT54, IFT80, IFT81, IGBP1, IGF1, IGF1R, IGFALS, IGFBP7, IGHMBP2, IGLL1, IGSF1, IHH, IKBKB, IKBKG, IL10RA, IL10RB, IL11RA, IL12B, IL12RB1, IL17RA, IL17RC, IL1RAPL1, IL1RN, IL21R, IL2RA, IL2RG, IL36RN, IL7R, ILDR1, IMPA1, IMPG2, INPP5E, INPP5K, INPPL1, INS, INSR, INTS1, INVS, IQCB1, IQCE, IQSEC2, IRAK4, IRF8, IRS4, IRX5, ISCA1, ISCA2, ISCU, ISG15, ITCH, ITGA2B, ITGA3, ITGA6, ITGA7, ITGA8, ITGB2, ITGB3, ITGB4, ITGB6, ITK, ITPA, ITPR1, IVD, IYD, JAGN1, JAK3, JAM3, JUP, KANK2, KARS1, KATNB1, KATNIP, KCNE1, KCNJ1, KCNJ10, KCNJ11, KCNJ13, KCNV2, KCTD7, KDM5C, KDM6A, KDSR, KERA, KHDC3L, KIAA0586, KIAA0753, KIAA1549, KIF14, KIF1A, KIF1C, KIF7, KIFBP, KIRREL1, KISS1R, KIZ, KLC2, KLHL15, KLHL3, KLHL40, KLHL41, KLHL7, KLK4, KLKB1, KNL1, KPTN, KREMEN1, KRT10, KRT14, KRT18, KRT25, KRT5, KRT8, KRT83, KRT85, KY, KYNU, L1CAM, L2HGDH, LACC1, LAGE3, LAMA1, LAMA2, LAMA3, LAMB1, LAMB2, LAMB3, LAMC2, LAMC3, LAMP2, LAMTOR2, LARGE1, LARP7, LARS1, LARS2, LAS1L, LAT, LBR, LCA5, LCAT, LCK, LCT, LDHA, LDLR, LDLRAP1, LEMD2, LEP, LEPR, LGI4, LHB, LHCGR, LHFPL5, LHX3, LIAS, LIFR, LIG4, LIM2, LIMS2, LINS1, LIPA, LIPC, LIPE, LIPH, LIPN, LIPT1, LIPT2, LMAN1, LMBR1, LMBRD1, LMF1, LMNA, LMOD3, LONP1, LOXHD1, LPAR6, LPIN1, LPIN2, LPL, LRAT, LRBA, LRIG2, LRIT3, LRMDA, LRP2, LRP4, LRP5, LRPAP1, LRPPRC, LRRC32, LRSAM1, LRTOMT, LSS, LTBP2, LTBP3, LTBP4, LTC4S, LYRM7, LYST, LZTFL1, LZTR1, M1AP, MAG, MAGED2, MAGI2, MAGT1, MAK, MALT1, MAMLD1, MAN1B1, MAN2B1, MANBA, MAOA, MAP3K20, MAPKBP1, MAPT, MARS1, MARS2, MARVELD2, MASP1, MASP2, MAT1A, MATN3, MBOAT7, MBTPS2, MC2R, MCCC1, MCCC2, MCEE, MCFD2, MCIDAS, MCM3AP, MCM4, MCM9, MCOLN1, MCPH1, MDH2, MECP2, MECR, MED12, MED17, MED23, MED25, MEFV, MEGF10, MEGF8, MEOX1, MERTK, MESP2, METTL23, MFF, MFN2, MFRP, MFSD2A, MFSD8, MGAT2, MGME1, MGP, MICOS13, MICU1, MID1, MIPEP, MITF, MKKS, MKS1, MLC1, MLPH, MLYCD, MMAA, MMAB, MMACHC, MMADHC, MME, MMP1, MMP13, MMP2, MMP20, MMP21, MMP9, MMUT, MOCOS, MOCS1, MOCS2, MOGS, MPC1, MPDU1, MPDZ, MPI, MPIG6B, MPL, MPLKIP, MPO, MPV17, MPZ, MRAP, MRE11, MRPL12, MRPL3, MRPS16, MRPS2, MRPS22, MRPS34, MRPS7, MS4A1, MSH3, MSMO1, MSN, MSRB3, MSTN, MSTO1, MTFMT, MTHFD1, MTHFR, MTM1, MTMR2, MTO1, MTR, MTRFR, MTRR, MTTP, MUSK, MUTYH, MVK, MYBPC1, MYD88, MYH2, MYH3, MYL11, MYMK, MYO15A, MYO18B, MYO1E, MYO3A, MYO5A, MYO5B, MYO6, MYO7A, MYPN, MYSM1, NAA10, NADK2, NAGA, NAGLU, NAGS, NALCN, NANS, NARS1, NARS2, NAXE, NBAS, NBEAL2, NBN, NCAPD3, NCF1, NCF2, NCF4, NCOR2, NDE1, NDP, NDRG1, NDST1, NDUFA1, NDUFA10, NDUFA11, NDUFA12, NDUFA2, NDUFA9, NDUFAF1, NDUFAF2, NDUFAF3, NDUFAF4, NDUFAF5, NDUFAF6, NDUFB11, NDUFB3, NDUFB9, NDUFS1, NDUFS2, NDUFS3, NDUFS4, NDUFS6, NDUFS7, NDUFS8, NDUFV1, NDUFV2, NEB, NECTIN1, NECTIN4, NEFL, NEK1, NEK8, NEK9, NEMF, NEU1, NEUROG3, NEXMIF, NFU1, NGF, NGLY1, NHEJ1, NHLRC1, NHLRC2, NHP2, NHS, NIN, NIPAL4, NKX2-6, NKX3-2, NKX6-2, NLGN4X, NLRP1, NLRP7, NME8, NMNAT1, NNT, NONO, NOP10, NPC1, NPC2, NPHP1, NPHP3, NPHP4, NPHS1, NPHS2, NPPA, NPR2, NR0B1, NR1H4, NR2E3, NRL, NRXN1, NSDHL, NSMCE2, NSMCE3, NSUN2, NT5C2, NT5C3A, NT5E, NTHL1, NTRK1, NUBPL, NUP107, NUP62, NUP93, NYX, OAT, OBSL1, OCA2, OCLN, OCRL, ODAD1, ODAD2, ODAD3, ODAD4, ODAPH, OFD1, OGDH, OGT, OPA1, OPA3, OPHN1, OPN1LW, OPN1MW, OPTN, ORAI1, ORC1, ORC4, ORC6, OSGEP, OSTM1, OTC, OTOA, OTOF, OTOG, OTOGL, OTUD6B, OTULIN, OXCT1, P2RY12, P3H1, P3H2, PADI3, PADI6, PAH, PAK3, PALB2, PAM16, PANK2, PAPSS2, PARK7, PARN, PATL2, PAX3, PAX7, PC, PCARE, PCBD1, PCCA, PCCB, PCDH12, PCDH15, PCDH19, PCK2, PCNT, PCSK1, PCYT1A, PDE10A, PDE6A, PDE6B, PDE6C, PDE6G, PDE6H, PDHA1, PDHB, PDHX, PDP1, PDSS1, PDSS2, PDX1, PDXK, PDZD7, PEPD, PET100, PET117, PEX1, PEX10, PEX11B, PEX12, PEX13, PEX14, PEX16, PEX19, PEX2, PEX26, PEX3, PEX5, PEX6, PEX7, PFKM, PGAM2, PGAP1, PGAP2, PGAP3, PGK1, PGM1, PGM3, PHEX, PHF6, PHF8, PHGDH, PHKA1, PHKA2, PHKB, PHKG2, PHOX2A, PHYH, PI4KA, PIBF1, PIEZO1, PIEZO2, PIGA, PIGC, PIGG, PIGL, PIGM, PIGN, PIGO, PIGT, PIGV, PIGW, PIGY, PIK3R5, PINK1, PIP5K1C, PJVK, PKD1L1, PKHD1, PKLR, PKP1, PLA2G6, PLA2G7, PLAA, PLCB1, PLCB4, PLCD1, PLCE1, PLD1, PLEC, PLEKHG2, PLEKHG5, PLG, PLK4, PLOD1, PLOD2, PLOD3, PLP1, PLPBP, PLS3, PLVAP, PMFBP1, PMM2, PMP22, PMPCA, PMPCB, PNKP, PNP, PNPLA1, PNPLA2, PNPLA6, PNPO, PNPT1, POC1A, POC1B, POLA1, POLE, POLG, POLH, POLR1C, POLR1D, POLR3A, POLR3B, POMC, POMGNT1, POMGNT2, POMK, POMP, POMT1, POMT2, POP1, POR, PORCN, POU1F1, POU3F4, PPA2, PPIB, PPM1K, PPP1R15B, PPT1, PQBP1, PRCD, PRDM12, PRDM5, PRDX1, PREPL, PRF1, PRG4, PRICKLE1, PRKCD, PRKDC, PRKN, PRKRA, PRMT7, PROC, PRODH, PROM1, PROP1, PROS1, PRPH2, PRPS1, PRRX1, PRSS12, PRSS56, PRUNE1, PRX, PSAP, PSAT1, PSMB8, PSMC3IP, PSPH, PTCD3, PTF1A, PTH, PTH1R, PTPN23, PTPRC, PTPRO, PTPRQ, PTRH2, PTS, PUS1, PXDN, PYCR1, PYCR2, PYGL, PYGM, PYROXD1, QARS1, QDPR, QRICH2, QRSL1, RAB18, RAB23, RAB27A, RAB28, RAB33B, RAB39B, RAB3GAP1, RAB3GAP2, RAD50, RAD51C, RAG1, RAG2, RAPSN, RARB, RARS1, RARS2, RASGRP1, RASGRP2, RAX, RBBP8, RBCK1, RBM10, RBM8A, RBP3, RBP4, RCBTB1, RD3, RDH12, RDH5, RDX, RECQL, RECQL4, REEP6, RELN, REN, RETREG1, RFT1, RFX5, RFX6, RFXANK, RFXAP, RGR, RHO, RIN2, RIPK4, RIPOR2, RLBP1, RLIM, RMND1, RNASEH1, RNASEH2A, RNASEH2B, RNASEH2C, RNASET2, RNF168, RNF216, ROBO3, ROGDI, ROM1, ROR2, RORC, RP1, RP2, RPE65, RPGR, RPGRIP1, RPGRIP1L, RPL10, RPS6KA3, RRM2B, RS1, RSPH1, RSPH3, RSPH4A, RSPH9, RSPO1, RSPO4, RSPRY1, RTEL1, RTN4IP1, RTTN, RUBCN, RUSC2, RXYLT1, RYR1, S1PR2, SACS, SAG, SAMD9, SAMHD1, SAR1B, SARDH, SARS2, SBDS, SBF1, SBF2, SC5D, SCARB2, SCARF2, SCN1B, SCN4A, SCN9A, SCNN1A, SCNN1B, SCNN1G, SCO1, SCO2, SCUBE3, SCYL1, SDCCAG8, SDHA, SDHAF1, SDR9C7, SEC23A, SEC23B, SEC24D, SECISBP2, SELENON, SEMA4A, SEPSECS, SERAC1, SERPINA1, SERPINA6, SERPINB7, SERPINB8, SERPINC1, SERPINE1, SERPINF1, SERPINF2, SERPING1, SERPINH1, SETX, SFRP4, SFTPB, SFXN4, SGCA, SGCB, SGCD, SGCG, SGO1, SGPL1, SGSH, SH2D1A, SH3PXD2B, SH3TC2, SHROOM4, SI, SIL1, SIX6, SKIC2, SKIC3, SLC10A2, SLC11A2, SLC12A1, SLC12A3, SLC12A5, SLC12A6, SLC13A5, SLC16A1, SLC16A2, SLC17A5, SLC18A3, SLC19A2, SLC19A3, SLC1A1, SLC1A4, SLC22A12, SLC22A5, SLC24A1, SLC24A4, SLC24A5, SLC25A1, SLC25A12, SLC25A13, SLC25A15, SLC25A19, SLC25A20, SLC25A22, SLC25A26, SLC25A3, SLC25A38, SLC25A4, SLC25A46, SLC26A2, SLC26A3, SLC26A4, SLC26A5, SLC27A4, SLC29A3, SLC2A1, SLC2A10, SLC2A2, SLC2A9, SLC30A10, SLC33A1, SLC34A1, SLC34A2, SLC34A3, SLC35A1, SLC35A3, SLC35C1, SLC35D1, SLC36A2, SLC37A4, SLC38A8, SLC39A13, SLC39A14, SLC39A4, SLC39A8, SLC3A1, SLC45A1, SLC45A2, SLC46A1, SLC4A1, SLC4A11, SLC4A4, SLC52A2, SLC52A3, SLC5A1, SLC5A2, SLC5A5, SLC5A7, SLC6A17, SLC6A19, SLC6A20, SLC6A3, SLC6A5, SLC6A8, SLC6A9, SLC7A14, SLC7A7, SLC7A9, SLC9A1, SLC9A3, SLC9A6, SLCO1B1, SLCO1B3, SLCO2A1, SLITRK6, SLURP1, SLX4, SMARCAL1, SMARCD2, SMC1A, SMG8, SMG9, SMN1, SMN2, SMO, SMOC1, SMOC2, SMPD1, SMPX, SMS, SNAI2, SNAP29, SNIP1, SNX10, SNX14, SOBP, SOD1, SOHLH1, SOST, SOX18, SOX3, SP110, SP7, SPAG1, SPARC, SPART, SPATA16, SPATA7, SPEF2, SPEG, SPG11, SPG21, SPG7, SPINK1, SPINK2, SPINK5, SPINT2, SPR, SPRTN, SPTA1, SPTBN2, SPTBN4, SQSTM1, SRD5A2, SRD5A3, SSR4, ST14, ST3GAL3, ST3GAL5, STAC3, STAG3, STAMBP, STAR, STAT1, STAT2, STAT5B, STIL, STIM1, STK4, STN1, STRA6, STRADA, STRC, STS, STUB1, STX11, STXBP2, SUCLA2, SUCLG1, SUFU, SUGCT, SULT2B1, SUMF1, SUN5, SUOX, SURF1, SVIL, SYCP2, SYN1, SYNE1, SYNE4, SYNJ1, SYP, SYT14, SYT2, SZT2, TAC3, TACO1, TACR3, TACSTD2, TAF1, TAF13, TAF2, TAF6, TAFAZZIN, TALDO1, TANGO2, TAP1, TAP2, TAPBP, TAPT1, TAT, TBC1D20, TBC1D23, TBC1D24, TBC1D7, TBCD, TBCE, TBCK, TBL1X, TBX15, TBX19, TBX21, TBX22, TBXAS1, TBXT, TCAP, TCIRG1, TCN2, TCTN1, TCTN2, TCTN3, TDP1, TDP2, TDRD7, TDRD9, TECPR2, TECR, TECRL, TECTA, TELO2, TENM3, TERT, TEX11, TEX15, TF, TFR2, TFRC, TG, TGDS, TGM1, TGM5, TH, THAP11, THG1L, THOC2, THOC6, THRB, TIMM50, TIMM8A, TIMMDC1, TJP2, TK2, TKT, TLE6, TMC1, TMC6, TMC8, TMCO1, TMEM107, TMEM126A, TMEM126B, TMEM138, TMEM165, TMEM216, TMEM231, TMEM237, TMEM260, TMEM38B, TMEM67, TMEM70, TMEM94, TMIE, TMPRSS15, TMPRSS3, TMPRSS6, TMTC3, TMX2, TNFRSF10B, TNFRSF11A, TNFRSF11B, TNFRSF13B, TNFRSF13C, TNFSF11, TNIK, TNNI3, TNNT1, TNXB, TOE1, TOP3A, TP53RK, TPI1, TPK1, TPM3, TPO, TPP1, TPRKB, TPRN, TRAIP, TRAPPC11, TRAPPC12, TRAPPC2, TRAPPC2L, TRAPPC4, TRAPPC6B, TRAPPC9, TRDN, TREH, TREM2, TREX1, TRH, TRHR, TRIM2, TRIM32, TRIM37, TRIOBP, TRIP11, TRIP13, TRIP4, TRIT1, TRMT10A, TRMT10C, TRMT5, TRMU, TRNT1, TRPM1, TRPM6, TRPV6, TSEN15, TSEN2, TSEN34, TSEN54, TSFM, TSGA10, TSHB, TSHR, TSPAN7, TSPYL1, TTC19, TTC21A, TTC21B, TTC29, TTC7A, TTC8, TTI2, TTLL5, TTN, TTPA, TUBA8, TUBGCP4, TUBGCP6, TUFM, TULP1, TUSC3, TWIST2, TWNK, TXNL4A, TYK2, TYMP, TYR, TYROBP, TYRP1, UBA1, UBA5, UBE2A, UBE2T, UBE3B, UBQLN2, UBR1, UCHL1, UFM1, UGT1A1, UMPS, UNC13D, UNC80, UNG, UPB1, UPF3B, UQCRB, UQCRC2, UQCRQ, UROD, UROS, USB1, USH1C, USH1G, USH2A, USP18, USP27X, USP45, USP9X, UVSSA, VAC14, VARS1, VARS2, VDR, VIPAS39, VKORC1, VLDLR, VMA12, VMA21, VMA22, VPS11, VPS13A, VPS13B, VPS13C, VPS13D, VPS33A, VPS33B, VPS37A, VPS45, VPS53, VRK1, VSX2, VWF, WARS2, WAS, WASHC4, WASHC5, WBP2, WDR19, WDR35, WDR45, WDR45B, WDR62, WDR72, WDR73, WDR81, WEE2, WFS1, WHRN, WIPF1, WNK1, WNT1, WNT10A, WNT10B, WNT3, WNT7A, WRAP53, WRN, WWOX, XDH, XIAP, XK, XPA, XPC, XPNPEP3, XRCC2, XRCC4, XYLT1, XYLT2, YARS2, YY1AP1, ZAP70, ZBTB16, ZBTB24, ZC3H14, ZC4H2, ZDHHC9, ZFYVE26, ZIC3, ZMPSTE24, ZMYND10, ZNF142, ZNF143, ZNF408, ZNF423, ZNF469, ZNF699, ZNF711, ZNHIT3, ZP1

Column: 12884_2024_6878_MOESM3_ESM.xlsx-Table_S5-Table_S5_Accession_numbers_of_gene_variants
Genes (96): ABCA4, ABCC6, ACADM, ACADSB, AHI1, ALMS1, AMHR2, APTX, ASL, ASPM, ATP7B, BRIP1, BTD, C1QTNF5, C7, CCNO, CD36, CD3E, CEP135, CEP78, CEP83, CFTR, CNGB3, COL11A2, CRYBB1, CSF3R, CYP21A2, DMGDH, DNMT1, ENTPD1, ERCC2, EYS, F11, FBN1, FCN3, FMR1, FOLR1, G6PD, GALNS, GBA1, GJB2, GLDN, GTPBP3, HBA2, HBB, HBD, HEXB, HOGA1, HOXA1, HYDIN, ITGB4, IVD, L2HGDH, LAMA2, LARGE1, LDLRAP1, LRTOMT, LTBP4, MANBA, MEFV, MFSD8, MKS1, MPI, MTM1, MUTYH, MYH7, NBAS, NDUFV1, NEB, OCA2, OTOA, OTOG, PDE6B, PIGA, PKLR, PNKP, POMT1, POP1, PRDM5, RARS1, RDH12, RP1L1, SCN2A, SELENON, SERPINB8, SLC26A4, SMN1, SNIP1, SPG11, TBC1D24, TGM5, TK2, TSHR, TYR, USH2A, VWF
